Source: Rummagene, which extracts columns of genes from supplementary tables. Genes are given as human symbols even where the study used another organism, and not in the table's order.

Genes (5): EGFR IGF1 IGF1R NGF VEGFA
Column: SC-011-D0SC03570J.nxml--RTK_ligand_or_RTK_modified
Caption: of animal models of RTK-related human diseases, a selection of which is presented in **Table 3**  Animal models of human diseases related to RTK signalling aMisfolding of insulinIR1 knockoutIGF1IGF1RNGFVEGFEGFR

Paper: PMC7654314
